Paper: PMC11874584
Source: Rummagene, which extracts columns of genes from supplementary tables. Genes are given as human symbols even where the study used another organism, and not in the table's order.

Column: pnas.2420383122.sd01.xlsx-circFOXK2_PR-gene_name
Genes (691): MAST4, PRXL2B, ANAPC13, INF2, FSD1, ANKRD46, PREX1, QKI, NHERF1, PCBP1, CHDH, MAPK13, VWA5A, RCC2, KCNK13, KNSTRN, MED12L, PIK3C2A, ERH, LPCAT2, CCDC136, CACNA1I, IL24, HACD1, PDGFB, METRNL, HIP1, POMGNT2, TUBB4A, GPR63, SELENOS, SELENOT, HK1, LRP5, NET1, FAM234B, RGS9, KCNH3, ELFN1, PRRT4, MIGA1, SPSB1, PRKACB, GGA2, RECK, ENHO, GSKIP, COTL1, ID1, KCND3, CDC6, SECTM1, HIPK3, NEK7, PNPLA8, BMP6, UNC5A, HIVEP3, GPM6B, RBBP9, SENP2, HSPB8, ABHD10, YTHDF3, PYGL, SLC45A4, COLGALT1, POMK, REEP3, ORAI2, SLC29A3, NHS, DENND3, PLXND1, ANLN, DENND6A, RB1CC1, FERMT1, ELOVL4, HIC2, CAPN5, NIPA1, FAM91A1, FAM171B, KIF5C, TST, JAG2, DNAAF11, BRD3OS, KIF1A, RBPJ, MCM2, NIPAL1, SPIN4, GRHL1, MYH10, DESI2, ADGRB2, SIMC1, KLF15, RBM24, TERT, INHBB, TLCD3A, DTD1, APOBEC3B, DR1, SNX10, EN2, RNF223, MAP3K1, NPY5R, KDELR3, CCN5, CLCN2, GPD1L, CHST11, RAMAC, NAB1, PYGO1, RAD51AP1, SLC39A11, POLR3K, GLIS2, SESN3, E2F5, SCAMP5, FRS2, ASPNAT, SULT2B1, TGFBR3, CNOT11, SRPK2, ARC, ITPKA, CORO2A, CSE1L, TRIM23, MEF2A, FBXL18, ZBTB34, ST8SIA6, BRSK2, ZNF185, C2orf69, GNL2, UBE2E2, PBX1, HPDL, PDE12, PTCH1, LRRC20, CMYA5, CALU, OLFM1, MICALL2, WNT11, S100A4, PGRMC1, PPP1R15B, HTRA1, SLC31A2, LDHA, OPRL1, ABHD4, ANKZF1, NRSN2, MAPK1, C5orf22, IER5L, VPS54, ZMYND11, DUSP2, DUSP9, SRRM3, UBL3, KCNN2, IL17RB, TIMP2, FHL1, TRAPPC3, TGFBR1, SPRY1, SLC25A24, CANX, CAPZA1, DOK7, KIF3A, SAYSD1, DDX39A, AHNAK2, ATP6V0A2, ANXA9, TRAM1, SGCB, LIN7C, LFNG, SLC2A1, NOL4L, ZNF275, CBX3, NXN, TBX2, PLEKHA3, CBR1, TGFBR2, NUCKS1, DAB2IP, PARD6B, CA12, SHISA9, SLC2A10, PDIA6, KPNA3, SLC22A31, HLA-DRB1, BRI3BP, CBX5, UGDH, GNAL, EML1, MYO16, ZDBF2, RO60, SH3GL1, SFXN1, HPSE, DNAJC9, ARL2BP, ARHGDIG, RCOR1, DLX3, BAG3, KCNK15, ANGPTL4, KCNH2, AMBP, RASSF5, XPNPEP1, DHX15, RRAGA, MBP, WNT9A, PRRC2B, PIGA, GNG4, ATAD2, AKAP5, C2CD4C, TRPV3, SLC22A5, CLSTN3, SCD5, UBXN7, AGFG1, SFXN3, PHC3, ASB13, EIF4E3, ABAT, KRT8, MSX1, FAM43A, ONECUT1, LGALS8, TMOD2, ACER2, ABHD2, CDCA7L, SUPT16H, MCAM, FOXN1, CDC50A, CXCL16, RNFT2, CLOCK, ATP13A3, MICB, CDC123, ANKRD40, RASSF4, HLA-A, CDC42SE2, RHOD, SOX3, CYBA, ARL5B, CLEC11A, PPFIA4, PIM1, SEPTIN11, RAB31, APPL1, TMTC3, LRP4, REEP1, MCF2L2, DBNDD1, RLF, TMED2, TRNP1, MGAT4A, KIAA0930, STRN, EXOSC5, LINGO1, BRWD3, KBTBD6, AK4, BOK, SMAD7, MFGE8, TLR2, WHRN, ATP5PD, CCDC74B, DIPK1A, C12orf75, DDX41, KPNA2, KBTBD11, DCPH1, CLDND1, ARPP19, SFT2D2, B4GAT1, ALDH3B1, BNIP3, TUBB4B, RAD18, C18orf54, BLCAP, PTPN14, KLHL28, RAB11FIP5, GET1, PPP2CA, AGO2, EPOR, CRABP2, EIF5A2, UBE2L3, FUOM, PSRC1, PLEKHA1, GALE, MREG, PIP4K2C, WNT4, ARCN1, LASP1, BPNT2, MRPL19, IGFBP2, CKB, ASAH1, KATNAL1, MBOAT1, PFKP, NDRG4, CYSTM1, TNKS2, MXRA7, CEP97, TMEM205, CD83, GASK1A, KCTD12, CHST15, ZNF367, PTPRF, MATCAP2, SLC2A12, GOLM2, IGDCC3, KLHL29, PRLR, ZNF778, BMPR1A, ETNK1, HEG1, MIER1, RORA, XBP1, FMNL2, P2RY2, SNCG, EPHB3, GATA2, PYCARD, MACROH2A2, CSTF1, ELMOD2, NXPH3, SLC16A1, JPH1, LHX1, SLC35B4, DENND2C, FAM111B, BRMS1L, MAPK3, SEC23A, WFS1, MMD, SIM2, NPAS2, GSN, SORBS3, LEPROTL1, RBM14, DTD2, PGF, NKD1, MSI2, BRD3, SNRNP27, PNP, SLC47A1, GATA5, EDN2, ITGA6, CENPQ, GAN, MMP17, TSPAN4, INAVA, ZDHHC20, MOB1A, DIPK2A, CTHRC1, AMZ1, UHRF1, CCND1, TIMP1, PBX4, ENO2, SMARCD3, MBNL2, SEPTIN8, SLC29A4, P4HA2, PTPRE, RIPPLY3, CGN, GAMT, TMX1, SLC6A6, CDK17, SELENOO, TXNDC9, TMEM37, DEGS2, C14orf132, H3C6, SMIM13, NFATC2, DICER1, MBOAT2, RETREG1, FAM81A, C5orf15, SERBP1, TMCC2, WBP2, LRFN1, PKP1, CFL2, SPCS3, NECAP1, VKORC1L1, SSR1, PGM2, PHAX, FHIP2A, UHMK1, CXXC5, BASP1, LRR1, SLC35E4, IL4R, LRRC3, CRMP1, FOXO1, ENTPD7, GAK, EIF4H, FZD1, MCM6, ANXA2, RASSF2, ESCO2, COL18A1, EPB41L4B, ARPC5, PPP4R3B, SEC62, B3GALNT1, ELOVL5, RAB11FIP2, DAGLA, F2R, PRELID2, SPAG7, FEM1C, SIRPA, ADCY1, SLITRK5, PNMA2, TSLIG3A, ABCD3, PDLIM2, C1QTNF6, TARDBP, CITED4, PXDN, CHMP1A, EVI5, PTAR1, PROCR, LRRC10B, ADIRF, ZNF451, NEXMIF, KREMEN1, CORO1C, IGSF9B, NKAIN1, CHEK1, CHST1, GPSM1, GAL, SCN1B, TTC39C, DDX3X, EMP2, SLC39A6, IL1RAP, MAP2K6, SNN, FAM20C, AFAP1L2, ARF6, SLC41A1, FLNA, UGCG, TMEM125, BCL2, ZMIZ1, SUSD4, TRIM71, ITGB1, JAK2, NACC2, NSUN3, NPY1R, KCMF1, DPF1, CCNE2, PRDX2, NPTN, SEMA7A, STC1, LSM3, TUBB6, COX18, CCNJL, PLEKHF1, RNASEL, ACE, C4orf46, MANEAL, CLDN3, TMEM154, BMP4, RAB18, UBE2J1, UNC119, DIPK1B, BMF, PC, RTKN2, FAM217B, ARHGEF40, NUP160, SUSD6, SLC25A22, SLC22A17, FAM222B, TUBA4A, ZNHIT3, GOLGA7, MAN2A1, FEN1, EPHA2, SFXN5, TET1, IGHMBP2, RNF38, DPYSL4, ZMYM2, SLC11A2, POLQ, TMCC3, S1PR5, KLHL42, MAN1C1, RAB3A, PBK, ALS2CL, SMTNL2, ISM2, PCGF5, SAMD12, GJB2, SLCO4A1, PRIMA1, SEMA4F, SLC71A2, PTGES, TMEM121, CAPRIN1, SOCS3, TSKU, PRKCD, TRUB1, YES1, ENO1, SOWAHA, TCIRG1, GPRC5C, APLP2, G6PD, TOB1, GALK1, TRIM33, ORC4, TMF1, RNF11, HSPA13, DYRK2, SLC36A4, TAGLN2, FAM169A, OTUD4, SHCBP1, MAGEE1, SH3TC1, ABTB3, NCKAP1, LBR, BNIP3L, GPD2, PASK, FOS, PPP1R3D, TFF1, LONRF2, ASPHD2, RP2, GREB1, IRF5, KRT18, CCNJ, TEAD1, SERPINB9, CALM1, SMAD6, TTC39A, CASKIN1, SAMTOR, RLIM, SATB2, VANGL1, ERCC6L, GALNT18, RTN4R, ABCC8, C1GALT1, SLC26A1, ITM2C, SCAMP1, KRT19, GTF2A1, RHPN2, EXTL3, ATP11C, ADIPOR1, SLC35D1, PIP4K2B, WWTR1

Column: pnas.2420383122.sd01.xlsx-circFOXK2_NR-gene_name
Genes (504): TRIM56, RND3, HELZ2, CDYL, GOLGA2, GNPDA1, MRFAP1, SLC1A5, HERC5, POLR3D, RNF152, AHR, TYRP1, BOD1, BCL2L2, CCNB1IP1, PCNX3, NOLC1, ARHGAP21, OASL, CYP1B1, ZNF727, GDI1, TEX14, PDSS2, NAT9, INHBE, ZNF33A, CELF1, KIAA1217, PLEKHM2, UNC5C, TMEM88, HEXIM1, ZSCAN30, PROSER1, UBP1, PALLD, MYCL, DDX60L, CRAT, KDM2A, WDR72, SQLE, CHAC1, WBP11, NSF, OPN3, ASCL1, IRF7, IFRD1, SPECC1L, PPP1R14B, ZDHHC18, CLIP1, RABL6, ZNF317, TLE1, EPC2, MYH14, ZNF845, FBXO27, ADGRL2, GPR37L1, C9orf78, TET3, NABP1, CCDC88C, COL5A2, BMP5, BRD10, TNXB, PALM2AKAP2, RYR2, MIDN, GATAD2A, MIMS2, NDUFS2, GCNT2, MYO15B, NIBAN1, RARG, CACFD1, PMEPA1, IER3, SF3B2, KDM6B, ZNF184, IFIT2, GTPBP2, TMEM87A, ZHX2, APEH, BICRA, GRB10, NELFB, CIC, TACC2, PSAT1, ALDH16A1, PCDH9, ERBB4, VTCN1, DRD1, ZNF618, DENND5A, GNA11, RSKR, ZKSCAN1, TSHZ1, GPT2, ZNF783, TRIM5, ASNS, CAB39L, SART1, C1orf21, MTCL2, ACSS2, SP110, KCNJ8, GLYATL2, STK40, CENPA, SLC39A7, PCED1B, CAMLG, LSS, GABPB2, SIPA1L2, NEDD9, CEP20, SETD7, NACC1, RIGI, CMPK2, BTC, ZNF468, ANKRD11, RGS16, DNAJC1, SOX2, POFUT1, GPNMB, MYO18A, REEP5, DNHD1, MSL1, ZNF761, ZSWIM9, FCGBP, CRISP3, ZNF813, TRIOBP, ZCCHC14, GARIN1A, NHSL3, PPP1R15A, DIAPH1, PRX, BCAS1, FSIP2, EVI5L, FOXP2, DUSP16, SGK1, IFI44L, FNBP1, JUN, PERP, GPAA1, PLK2, RGS6, TESK1, CEBPG, FOXP4, ZNF664, EPHA4, DDIT3, ZFAND1, PPFIA2, SDC4, NUPR1, RABEP2, LIN7A, ZNF737, RSAD2, ENPEP, CDK7, PTPN11, HMCN1, NR2F2, TMEM167B, ZFP91, CPAMD8, JUND, SLC43A2, ME1, RHOBTB1, ARHGEF3, APIP, RSAD1, STK38, HEATR5A, SLC6A14, STN1, MBD6, RBFOX2, MLEC, PIK3C2G, MTHFR, TMEM150A, CATSPER2, PCDH19, GLDN, FOXN3, PRUNE2, DUS3L, KIF13B, DUSP8, FOXJ2, WFIKKN1, PTPN21, FLRT3, ATP6V0A4, RNF130, SMIM29, APOL6, KLHDC7B, JOSD1, SEMA3A, IRF9, TCOF1, MUCL1, EMC6, TIMP3, APOL2, SLCO4C1, SLC5A8, OGFR, PI15, NPAS3, TRIM26, CYP2A6, EFNA5, DSCAM, SLC14A1, PLCB1, NFE2L1, AMIGO2, BTG2, LTBP1, STX12, SUPT3H, HERPUD1, ZNF41, RBM15B, DRAM1, DUSP10, MYRIP, CYP1A1, GTF2IRD1, USP42, BBC3, ZNF33B, DNAJC30, TMTC2, EPN1, SCD, SETD1A, GTF3A, DDI2, MLXIP, SAT1, ZNF721, CCDC146, ST6GAL1, ZNF606, VOPP1, CNOT12, POMGNT1, GANAB, SLC7A8, NHSL1, RXRB, TPM4, IER3IP1, PRKG2, PLD2, PCLO, SLC7A11, IFT27, SSH1, ARHGEF38, SPOCK2, UBE3A, CCDC92, PPP6R2, PCDH10, IKZF3, LAMA2, CEP164, MESD, RPL22L1, ATF3, PLCL1, LCP1, HSDL2, MYH9, ANKRD50, LPIN1, BTG1, TUFT1, ECI1, TRIB3, NAALADL2, C14orf93, UBLCP1, DOT1L, TMEM129, RGS19, ZNF616, LETMD1, TMEM216, LPCAT3, UBN1, MAPK10, ARHGAP19, LIMK1, ZNF558, SAMD9, KCNJ3, POU6F2, ITPRIPL2, R3HDM2, MXD4, CENPF, TMEM40, RNF43, KHNYN, ITPRID2, KIF3B, TLE5, CASC3, DUSP4, BICD2, NFKBIB, PLEKHB2, RPL26L1, TTPAL, IRAK1, MEX3D, MRPL49, ATP6V1E2, DYRK1B, TRIM22, ACP3, CYB5R5, TCF3, IFIT1, MAPK4, KMO, PPP1R9B, FYCO1, LDLR, IFIT3, ENSA, SLITRK6, PLA2G4C, SPINK5, TOP1MT, BRINP2, NFKBIZ, SRD5A1, PRMT6, ZNF791, ITPRID1, H2AC25, RCC1L, SLC4A10, CDK16, GPR158, TSC22D1, ZNF766, MX2, PIGW, BLNK, STAP2, TPK1, ZNF765, R3HCC1, CSK, IFIH1, ZNF302, MEX3A, RELL1, DENR, TLK2, TXNIP, ZNF197, TOMM34, RAD23A, RGS22, GCC1, ADPRHL1, SLC7A2, MVD, TBC1D10B, BCL2L1, ATXN7L3B, DDX60, RAPGEF1, SPTBN2, PBX2, ARRDC3, MYO9B, C10orf143, ACSL1, CLEC7A, ACTRT3, VPS53, MVK, GUCD1, SGPL1, GPBP1L1, DVL2, EIF3F, KLHL24, DPH5, PCSK9, PHACTR2, ADCY6, B3GNT7, PTPRG, XAF1, IFI44, PCK2, PSPH, CLEC2D, AZIN1, NREP, LRRC23, CBLB, FAM32A, KAT14, MARCHF1, HGD, TOMM22, BECN1, AKR1A1, ATF4, ELF5, PIK3R3, POLR2D, PSD3, RAC1, LMTK3, HDGFL2, USP40, YPEL2, FAM219B, PPFIA3, LOC728743, LONP1, AFG3L2, LBHD1, MAP4K4, MKNK2, DHX58, KIF1C, MCRIP2, THAP12, TBC1D9B, DHCR7, ETV6, ABCA12, OAS2, C6orf141, TRIM69, GUCY1A2, ADGRF4, ULK1, SULF1, ANKRD52, ZNF608, PTPRK, LPCAT1, PDE7A, PTMS, PALM3, HMOX1, ZNF146, ZDHHC16, ZNF354A, PPP2R3A, IQCN, RPS6KL1, LMNB2, G3BP2, ACSM3, BCL7B, SH2B1, NTN4, ADM2
